Paper: PMC7500098
Source: Rummagene, which extracts columns of genes from supplementary tables. Genes are given as human symbols even where the study used another organism, and not in the table's order.

Column: fimmu-11-02112.nxml--Protein_name
Caption: Reactome pathway analysis are shown in Figures 1C,D. Furthermore, 26 secreted proteins listed in **Table 1**  Differentially secreted urinary proteins in patients with AOSDLRG1HMFT1766ORM1ORM2TXNIGLL1TNFR2MYOCAZGP1GUCA2BSCGB1A1LOXFREM1GMFGISG15C4BAMBPFETUBPRG4HK3UMODKNG1DLK1CD9ALBFABP5
Genes (25): ALB AMBP AZGP1 C4B CD9 DLK1 FABP5 FETUB FREM1 GMFG GUCA2B HK3 IGLL1 ISG15 KNG1 LOX LRG1 MYOC ORM1 ORM2 PRG4 SCGB1A1 TNFRSF1B TXN UMOD
